Paper: PMC6119714
Gene lists read by software from the paper's tables and supplementary files (Rummagene). Names were converted to human gene symbols, whatever the organism studied; row order is not kept.

Column: fimmu-09-01932.nxml--Molecules_Receptor
Genes (5): CCL4, CXCL11, CXCL9, CXCL1, CXCL10
